Paper: PMC7610339
Gene lists read by software from the paper's tables and supplementary files (Rummagene). Names were converted to human gene symbols, whatever the organism studied; row order is not kept.

Column: Supplementary_Data2.xlsx-Sheet1-Unnamed_1
Caption: 422 downregulated genes, were identified as downstream targets of STARD4 in BRCA (Fig. 7A; **Table SIII**)  Supporting Data
Genes (753): RCAN2, BAG3, ZNF623, PRICKLE1, KRABD4, ING3, DNHD1, SPTLC3, EXOSC8, SLC7A2, EPDR1, CNGA1, PNISR, IL6, PRMT3, FAM222B, WRAP73, DDHD1, SLC26A2, RASGRF1, MFSD12, AQP11, PDLIM3, TCEA1, ZBTB24, YME1L1, PPME1, STARD4, UACA, RASAL2, ARPP19, QKI, TENM3, MAP3K7CL, MIEF2, ADGRG6, DUSP10, PNPO, ICOSLG, SCARB2, SLC38A7, AMMECR1L, GNB4, PGM2L1, C9orf72, TIPARP, KPNA1, ZSCAN9, YTHDC2, CFH, CFHR1, CDK6, SLF1, RGL1, SMS, ZBTB4, KLF4, KLF3, LEMD3, CAB39L, ITGB1BP1, RBM24, NECTIN2, LGR4, HYCC2, DNAJC24, CERCAM, RAPGEF1, CXADR, NFE2L3, LHFPL2, GALNT3, FAM3C, MTUS1, BACE1, PAQR3, JMJD7-PLA2G4B, SYNCRIP, RRM2B, GNS, ABHD5, GOLT1B, IL24, COX6C, FOSL1, SHROOM2, CLCN4, PLGLB2, PLAC8, BDNF, ARFGEF3, HMMR, SAMTOR, CSF2RA, HSPA8, ATOSB, ABCA1, FBN1, STYX, SNX16, C4BPB, HSD3B1, SLFN5, PLGLB1, CPA4, APOBEC3B, ABITRAM, NREP, MPP4, HS2ST1, FLVCR1, HYI, HSPA13, SLC25A25, MAL2, IRAK4, ZNF706, CASP6, WSB1, MAPK9, SLC25A17, MSMO1, TRIT1, SPIN4, GXYLT2, ARL8B, BRCC3, PTPRK, CCNG2, PAK2, KLHL27, GET1, AIDA, CTNNAL1, ZSCAN5A, TXNRD1, GRAMD2B, DNAJB6, H3-3B, RAB11A, RAB30, FILIP1L, HMOX1, HMGA2, ZDHHC23, AFG2A, TMEM154, NDUFAF3, PCDH9, ALG10B, GRSF1, GCFC2, FAM120AOS, EGR1, TGFBR2, ITGB8, PTGFRN, KLHL28, USP10, PRDM5, NIPA1, ASF1A, C2orf42, SQLE, CCDC126, SNAPC1, PERP, PHTF2, AP1S2, PLA2G12A, HMGN2, DHCR7, ISM1, ACAA2, RSU1, VAPA, PRKCE, RIMKLB, MRPL49, RAN, TMEM234, FGFR1OP2, ZNF480, LSS, PSMC2, DPY19L4, GNAI3, DESI2, BGLAP, ARL5B, RANBP6, SLC7A11, STS, NR1H2, HECTD2, LCOR, CCNY, IFITM10, GPD2, BCR, PRKAG2, SERTAD1, ANKDD1A, CEP41, NAA20, CCNE2, TTC32, NR2F2, CDCA5, RPS15A, ZBTB1, UBN2, DPP4, TBL2, RHEB, TNRC6A, SEL1L3, ERG28, BMP5, MICOS10-NBL1, MTF1, GPCPD1, HMCES, SLC46A3, TRIM29, TFPI, STX11, CREBZF, WDR44, ADRB2, CARNMT1, UHRF1, SGPP1, CALHM6, TMEM161B, OIP5, SEC63, FAT3, WDHD1, HINT3, LYSET, CTSC, NEK3, ACTR2, CRADD, NMT2, MPZL3, RHOJ, STXBP5, GALNT1, MCTS2, EDNRB, ARRB2, TGIF1, ACADM, STAT2, ARHGEF39, PLK4, SERPINB9, GAS6, NAA50, KPNA3, ATP8B2, B3GNT5, PPARA, SPTAN1, GLMP, EIF4EBP2, OGG1, TMEM17, EPG5, HDIP1, KYNU, ZNF273, PIK3R1, H2BC5, TFRC, LYSMD3, PSMA1, STK24, CALCR, DNER, LOC102723996, METRNL, SQSTM1, PRELID3B, PTPDC1, PCGF5, CCDC125, TSPAN12, SNCAIP, RIMS3, BRI3, H1-0, DHRS11, PPP1R1C, BRWD1, CTNNBIP1, DIS3L, RDX, MARCHF4, USP46, MNS1, GPD1L, NR1D2, NLN, NUCB2, MON1B, SLC22A3, ZNF28, ZDHHC13, TMPO, MED28, GATD1, SEC23IP, DHRS3, GLRX5, DNAH14, QSOX1, HIVEP1, SAR1A, OLR1, CDKN1B, ST8SIA4, APEH, JARID2, RAP1A, STX3, MLLT11, SIX1, ZFP36, HIGD1A, MCM9, DYRK4, SRSF9, PDZD2, MCPH1, RBPMS, INTS6, MVD, SPATS2L, SLC20A1, LRRD1, ERCC6, CWC15, GNPNAT1, ZFTRAF1, STIMATE, HSPA4, TRAPPC6B, PPP6C, ITPRID2, CHM, SERPINI1, VIPAS39, TLCD5, MAP3K5, ID3, SRP9, ADCY7, MGAT4A, PRIMPOL, METAP1, FAM169A, FAM217B, ARHGDIB, SLC39A13, RADX, PIGM, PTBP3, NDUFS6, WLS, CDK1, SMARCAD1, RNF141, RALBP1, CISD1, UBE2S, MRPL18, DUT, HDLBP, SVIP, PITHD1, TMEM97, UGP2, SCAMP1, EMSY, BRI3BP, CDCA7L, YBEY, XIAP, CDK8, MYEF2, AREG, MANF, MTFR1L, ACACA, SLC36A1, ZNF226, SLC33A1, RECQL, INTS8, CPOX, GCOM1, GNA13, ZBED11, DNAJC13, ANKLE1, WIPI2, ADGRL2, NOAZFP, ANAPC7, ARHGAP19, TMCC1, PRKCH, NEMP2, SLC23A2, PI4K2B, GPR160, SEPTIN8, P3H2, EFR3A, MYBL1, H2BC11, BIRC3, NQO1, COPB2, CLDN12, DFFB, PLEKHA7, SMPDL3A, RNF167, PAQR5, VSIR, TPM3, ARFGAP2, ENOPH1, MBP, PEX2, EFNB2, CEP19, EIF5A2, FST, PLD6, PTGER4, NRP2, HIPK2, SDHD, UBE3C, HELLS, NPPB, APOBEC3A_B, RRAGD, ALCAM, EP400, PARVA, ZNF43, STRADB, KLHL8, DZIP3, BAIAP2, HMGCR, COL5A1, CASK, RIC1, SREK1, RPUSD2, APOBEC3A, CCDC80, NFE2L2, SHROOM3, AGPAT4, RRN3, ELF1, TRIB1, HNRNPC, FMR1, NEGR1, SORD, CAMSAP1, CDH4, SLC16A7, ADAM19, RAMAC, USB1, RAB11FIP1, ZDHHC3, MARCHF3, CYP51A1, GLE1, ST3GAL1, DVL3, KCTD10, MAP9, MCTS1, MLLT3, AKR1C1, CHMP2B, GLI3, SRI, PLCXD1, SCG2, COL8A1, NCOA3, ADAMTS17, CD83, ADAMTS1, YEATS4, TMED7, OLFML2A, SCAI, RPL28, EIF4A2, CMTM4, MSH2, OXNAD1, SHISA2, PIR, CFDP1, WDR13, JUN, UNC119B, F3, APH1A, MRPL33, USP1, DRC9, CHMP1B, AKR1C2, CXCR4, MCM6, YOD1, DMBT1, AKAP12, XXYLT1, SFXN1, LRP8, PFN2, ZDHHC9, LGALS8, CDK2, ARID3B, OXTR, LHX6, RNF6, NABP1, KCTD18, DDIT4, CEP68, CEMIP, NBL1, NCAM2, B4GALT6, PRNP, TRIM6, SLC39A10, STAT4, GCLM, SDC2, RPS2, GPALPP1, ATP6AP2, TRAF4, ASB1, CENPN, ARSJ, VSNL1, C1orf198, LONRF1, LYPD1, NCEH1, CSTF2T, CAPN7, HS3ST3B1, RAD23B, USP25, HMGB3, DSC2, YPEL3, SLC41A3, RPUSD4, CDRT4, MTF2, PSMB2, PIMREG, LRRC8B, CREB1, SLC7A5, CPEB4, CITED2, RPF2, HCCS, LCN2, CRTAM, ATXN1, HNRNPDL, CFAP97, MRS2, HLA-F, ENPP1, HFE, FAM241B, ATL1, IDI1, LRRC15, GLCCI1, ZNF441, TFPI2, EXOSC6, SUSD1, FKBP1A, IRX3, NANOS1, ZNF468, DCK, SAE1, CCNE1, TMEM64, HGSNAT, AKR1B10, PANK3, PRRC1, SC5D, PLA2G4B, ETV2, ISG20, DACH1, DCAF5, GK5, TLCD4, TMEM245, RPL31, CDC23, SLC25A24, ZDHHC17, SAMD5, ALDH2, RAD18, PTPMT1, CREBRF, MCOLN2, SNX11, PPP1R21, RAB27A, APBA2, KIZ, AKIRIN1, NEXN, POLR2M, RNASEH2B, INPP5A, ZNF84, HUWE1, FAT4, RASSF1, ITSN2, SCLT1, DNAH11, CDC37L1, CCDC85A, GRB2, WDR41, CCR1, PARPBP, ANKRD46, DST, CYBRD1, MYEOV, GSKIP, COQ3, HNRNPH3, SP2, ZNF800, ARLN, HSD17B7, TMEM192, SEMA7A, DCUN1D3, LBH, SLIT2, CLEC2B, NKIRAS1, MIGA1, GIT2, NDST1, GPRC5B, PLAU, MPZL2, CACUL1, PRDM6, CLIC3, SRSF1, RPSA, DICER1, JMJD7, ST3GAL4, GPATCH2, ITGA5, GBP1, ANKRD13C, SNX10, ARAP2, UTRN, RNF38, CNST, CEP55, EMP1, RIMS2, REEP3, HMGCS1, CPEB2, CCNJL, CASTOR1, LDAH, HDAC6, GNAQ, PARN, ABCD3, VMP1, IKZF2, ZNF680, RMI1, FXN, LAMC1, MYLIP, ZSCAN16, SLC35A1, ARID5B, OTUD1, LRRC58, MCM8, SGTB, BTF3L4, ARRDC3, GALNT11, IER3IP1, OXCT1, SLC35A5, PIGF, FBXO3, PVR, RCSD1, TRIOBP, CMKLR2, CD274, SQOR, PYROXD1, TTLL11, ANTXR2, SSR3, TVP23C-CDRT4, NEK7, CCBE1
